Gene lists read by software from the paper's tables and supplementary files (Rummagene). Names were converted to human gene symbols, whatever the organism studied; row order is not kept.

Genes (9): DENND2C HMGB1 SLFN12 ATF4 CYP1B1 POPDC2 DLL1 SCRN1 FASN
Column: 12575_2025_321_MOESM1_ESM.xlsx-Table_1-MR_result_IVW

Paper: PMC12870246
